Paper: PMC8220148
Gene lists read by software from the paper's tables and supplementary files (Rummagene). Names were converted to human gene symbols, whatever the organism studied; row order is not kept.

Column: fchem-09-682862.nxml--Target
Caption: **Table 3**  Molecular docking resultsEGFRStigmasterol2-Methoxy-9,10-dihydrophenanthrene-4,5-diolSRCESR1MTORERBB2MCL1MMP2MMP9KDRJAK2
Genes (10): KDR, MMP9, SRC, MCL1, MMP2, EGFR, MTOR, ERBB2, JAK2, ESR1
